Paper: PMC11561164
Source: Rummagene, which extracts columns of genes from supplementary tables. Genes are given as human symbols even where the study used another organism, and not in the table's order.

Column: 42003_2024_7134_MOESM4_ESM.xlsx-Figure_2-Unnamed_1
Genes (7): E2F1, ELF1, ETS1, IRF1, SPI1, STAT3, YY1

Column: 42003_2024_7134_MOESM4_ESM.xlsx-Figure_4-Unnamed_1
Genes (6): ARG1, IL10, IL12A, NOS2, TGFB1, TNF

Column: 42003_2024_7134_MOESM4_ESM.xlsx-Figure_7-Unnamed_1
Genes (7): ARG1, IL10, IL12A, NOS2, STAT3, TGFB1, TNF
